Paper: PMC2815543
Gene lists read by software from the paper's tables and supplementary files (Rummagene). Names were converted to human gene symbols, whatever the organism studied; row order is not kept.

Column: bcr2448.nxml--Receptor_Type
Caption: Oncomine database [36,37] to search preliminarily for patterns of 5-HT receptor gene expression (Table **1**)  Modification of 5-HT receptor expression with human breast cancer status - Oncomine studyHTR2BHTR2CHTR7HTR1FHTR5AHTR4
Genes (6): HTR1F, HTR2B, HTR2C, HTR4, HTR5A, HTR7
